Gene lists read by software from the paper's tables and supplementary files (Rummagene). Names were converted to human gene symbols, whatever the organism studied; row order is not kept.

Genes (36): ABHD11, ARHGEF7, C1QB, CDK5RAP3, CIMIP6, EIF3F, ENTPD4, FBRSL1, FIBCD1, FKBP5, FRA10AC1, HACL2, HAUS3, HOXB7, HOXC13, INSIG2, IRX4, IVNS1ABP, KNDC1, KRCC1, MAD1L1, MAML3, MCTP1, MIMS2, MLLT1, NACAD, NDUFB8, PNISR, PNMT, POLR3B, RAP1A, SBF1, SLC25A13, SPATS2, UBR1, VGF
Column: 12916_2022_Article_2701.nxml--Gene
Caption: CpGs in males (all exhibiting SSE, PFDR < 0.05) and with higher methylation at 3**2**  Comparison of effect sizes of social support-associated methylation sites between male fetus- and female fetus-bearing pregnanciesPFDRHAUS3SBF1VGFEIF3FFAM210BILVBLARHGEF7MCTP1GSTCD; INTS12KNDC1FIBCD1FKBP5TATDN1; NDUFB9SFRS18KIAA0664ZFP36L2; LOC100129726C10orf4IVNS1ABPAK055957SPATS2LOC100128164; SEC62NUSAP1; OIP5HOXB7ENTPD4NUP37; C12orf48ABHD11ENTPD3-AS1MAD1L1KRCC1MAML3MYO9A; SENP8INSIG2MLLT1C1QBC2orf73CDK5RAP3HOXC13SLC25A13PNMTNACADPOLR3BIRX4SDCCAG8; CEP170TMEM183A; TMEM183BUBR1RAP1ANDUFB8TMEM208; LRRC29FBRSL1

Genes (7): ARHGEF7, EIF3F, HACL2, HAUS3, MIMS2, SBF1, VGF
Column: 12916_2022_2701_MOESM1_ESM.docx-1-Table_S2_Sensitivity_analysis_for_CpGs_in_placenta_associated_with_level_of_social_support_during_pregnancy_n_301_1
Caption: from the Eunice Kennedy Shriver NICHD FGS – Singletons. Among the total 2802 participants, 3**1**  Additional file 1: Fig S1. Manhattan plot and QQ plot of CpGs in placenta associated with maternal social support for all pregnancies. Fig S2. Manhattan plot and QQ plot of CpGs in placenta associated with maternal social support for pregnancies with male fetus. Fig S3. Manhattan plot and QQ plot of CpGs in placenta associated with maternal social support for pregnancies with female fetus. Fig S4. Distribution of post hoc power analyzed for DNA methylation effect sizes. Fig S5. Tissue expression of VGF. Fig S6. Tissue expression of ILVBL. Table S1. Characteristics of study participants who provided placenta samples and those who did not. Table S2. Sensitivity analysis for CpGs in placenta associated with maternal social support. Table S3. CpGs in placenta associated with maternal social support in pregnancies with male fetus. Table S4. CpGs in placenta associated with maternal social support in pregnancies with female fetus. Table S5. Sensitivity analysis for CpGs in placenta associated with maternal social support in pregnancies with male fetus. Table S6. Sensitivity analysis for CpGs in placenta associated with maternal social support in pregnancies with female fetus

Genes (6): FIBCD1, FKBP5, KNDC1, MCTP1, PNISR, VGF
Column: 12916_2022_2701_MOESM1_ESM.docx-2-Table_S3_CpGs_in_placenta_associated_with_level_of_social_support_during_pregnancy_with_male_fetus_FGS_data_n_152_1

Genes (13): ATP2A2, CAVIN3, DNHD1, DNMT1, EVX2, FBRSL1, HTR2A, IDH3B, RNH1, SDK1, SPEG, WFIKKN2, ZNF350
Column: 12916_2022_2701_MOESM3_ESM.xlsx-Table_S25-Gene
Caption: annotating DMRs overlapped with genes annotating CpGs identified in the male sample (Additional file **3**)  Additional file 3: Table S25. Differentially methylated regions in placenta associated with maternal social support in all pregnancies. Table S26. Differentially methylated regions in placenta associated with maternal social support in pregnancies with male fetus. Table S27. Differentially methylated regions in placenta associated with maternal social support in pregnancies with female fetus

Genes (21): APC2, CARNS1, COASY, CRABP1, DCUN1D2, FBRSL1, FSCN2, GASK1A, GSC, H2AC16, HLA-E, IL18BP, KL, KLHL21, KNDC1, PPP1R3C, SIX3, SLC25A31, SRRM3, TMEM98, WFDC1
Column: 12916_2022_2701_MOESM3_ESM.xlsx-Table_S26-Gene

Genes (15): ACADL, ANK1, BRD2, C12orf42, CAVIN3, GABRA4, LDHD, NOS1AP, PRRT1, RGMA, RNH1, SKAP1, SLC44A4, TCN2, WFIKKN2
Column: 12916_2022_2701_MOESM3_ESM.xlsx-Table_S27-Gene

Paper: PMC9827682
